Paper: PMC11839989 (part 4 of 4)
Source: Rummagene, which extracts columns of genes from supplementary tables. Genes are given as human symbols even where the study used another organism, and not in the table's order.

Column: 41467_2025_56896_MOESM27_ESM.xlsx-supplementary_dataset_25-Supplementary_dataset_25_Detected_proteins_within_the_bulk_nemaline_myopathy_proteomics_dataset
Genes (1996): A1BG, A2M, AAMDC, AARS1, AARSD1, AASDHPPT, ABCE1, ABCF1, ABHD10, ABHD11, ABHD14B, ABLIM1, ABLIM2, ACAA2, ACAD8, ACAD9, ACADM, ACADS, ACADSB, ACADVL, ACAT1, ACHE, ACO1, ACO2, ACOT13, ACOT2, ACOT9, ACP1, ACSF2, ACSL1, ACSL3, ACSL4, ACSS1, ACSS2, ACSS3, ACTA1, ACTA2, ACTB, ACTBL2, ACTC1, ACTN1, ACTN2, ACTN3, ACTN4, ACTR1A, ACTR1B, ACTR2, ACTR3, ACY1, ACYP2, ADCK5, ADH1B, ADH1C, ADH5, ADHFE1, ADI1, ADIPOQ, ADIRF, ADK, ADPRHL1, ADPRS, ADSL, ADSS1, AFG3L2, AFM, AGK, AGL, AGMAT, AGO2, AGPS, AGRN, AHCY, AHCYL2, AHNAK, AHSA1, AHSG, AIFM1, AIMP1, AIMP2, AK1, AK2, AK3, AKAP1, AKAP12, AKR1A1, AKR1B1, AKR1C2, AKR1C3, AKR7A2, ALAD, ALB, ALDH1A1, ALDH1A2, ALDH1B1, ALDH1L1, ALDH2, ALDH3A2, ALDH4A1, ALDH5A1, ALDH6A1, ALDH7A1, ALDH9A1, ALDOA, ALDOC, ALG5, ALPK3, ALYREF, AMBP, AMPD1, ANK1, ANK2, ANKRD1, ANKRD2, ANO6, ANP32A, ANP32E, ANXA1, ANXA11, ANXA2, ANXA3, ANXA5, ANXA6, ANXA7, AOC3, AP1M1, AP2A1, AP2A2, AP2S1, APCS, APEH, APEX1, API5, APMAP, APOA1, APOA2, APOA4, APOB, APOC1, APOC3, APOD, APOE, APOH, APOO, APOOL, APPL1, APRT, ARCN1, ARF1, ARHGAP1, ARHGAP17, ARHGDIA, ARIH1, ARL3, ARL6IP5, ARL8B, ARMC1, ARMCX2, ARPC1A, ARPC3, ARPC4, ARPP19, ART3, ASAH1, ASB2, ASPA, ASPH, ASPN, ASS1, ATAD1, ATAD3A, ATIC, ATL2, ATOX1, ATP1A1, ATP1A2, ATP1B1, ATP1B4, ATP2A1, ATP2A2, ATP5F1A, ATP5F1B, ATP5F1C, ATP5F1D, ATP5ME, ATP5MF, ATP5MG, ATP5MK, ATP5PB, ATP5PD, ATP5PF, ATP5PO, ATP6V1A, ATP6V1B2, ATP6V1E1, AUH, AZGP1, B2M, BAG3, BAG6, BANF1, BAX, BAZ1B, BCAM, BCAP29, BCAP31, BCAT2, BCKDHA, BCKDK, BCL2L13, BCLAF1, BCS1L, BDH1, BGN, BIN1, BKGD, BLMH, BLVRA, BLVRB, BNIP3, BOLA2B, BPGM, BSG, BST2, BTF3, BTF3L4, BZW2, C10orf71, C19orf25, C1QA, C1QBP, C1QC, C1R, C3, C4A, C4BPA, C6orf136, C8A, C8orf82, CA1, CA2, CA3, CA4, CA8, CAB39, CACNA1S, CACNA2D1, CACNB1, CACNG1, CALD1, CALM1, CALR, CALU, CAMK2A, CAMK2B, CAMK2D, CAMK2G, CAND1, CAND2, CANX, CAP1, CAP2, CAPN1, CAPN2, CAPN3, CAPNS1, CAPZA1, CAPZA2, CAPZB, CARD19, CARHSP1, CARM1, CARNS1, CARS2, CASQ1, CASQ2, CAST, CAT, CAV1, CAV2, CAVIN1, CAVIN2, CAVIN3, CAVIN4, CBR1, CBR4, CBX3, CCDC124, CCS, CCT2, CCT3, CCT4, CCT5, CCT6A, CCT7, CCT8, CD34, CD36, CD38, CD44, CD59, CD81, CD9, CD93, CD99, CDC37, CDC42, CDH13, CDK5, CDNF, CELF1, CENPV, CES2, CFB, CFH, CFHR1, CFL1, CFL2, CHCHD10, CHCHD3, CHCHD7, CHMP2A, CHMP3, CHMP4B, CHP1, CHTOP, CIRBP, CISD1, CISD2, CKAP4, CKB, CKM, CKMT2, CLASP2, CLEC3B, CLIC1, CLIC5, CLINT1, CLIP1, CLNS1A, CLTB, CLTC, CLU, CLUH, CLYBL, CMA1, CMBL, CMC2, CMPK1, CMYA5, CNDP2, CNIH4, CNN1, CNRIP1, COA3, COASY, COL14A1, COL15A1, COL1A1, COL1A2, COL3A1, COL4A1, COL4A2, COL6A1, COL6A2, COL6A3, COL6A6, COMT, COMTD1, COPA, COPG1, COPS2, COPS3, COPS4, COPS5, COPS6, COPS7A, COPS8, COQ10A, COQ3, COQ5, COQ6, COQ7, COQ8A, COQ9, CORO1C, CORO6, COX17, COX4I1, COX5A, COX5B, COX6A2, COX6B1, COX6C, COX7A1, COX7A2, COX7C, COXFA4, CP, CPA3, CPNE1, CPPED1, CPT1B, CPT2, CRADD, CRAT, CRELD1, CRIP2, CRKL, CRLF3, CRYAB, CRYM, CRYZ, CS, CSDE1, CSE1L, CSNK1A1, CSNK2A1, CSNK2B, CSRP1, CSRP3, CSTB, CTBP1, CTNNA1, CTSB, CTSD, CTSG, CTSH, CUL1, CUL2, CUL3, CUL4A, CUL5, CUTA, CUTC, CYB5A, CYB5B, CYB5R1, CYB5R3, CYC1, CYCS, CYFIP1, CYRIB, CZIB, DAD1, DAG1, DAP3, DARS1, DARS2, DBI, DBNL, DBT, DCAF6, DCAF8, DCD, DCLK1, DCN, DCPH1, DCPS, DCTN1, DCTN2, DCTPP1, DCUN1D1, DCXR, DDAH1, DDAH2, DDB1, DDI2, DDOST, DDRGK1, DDT, DDX1, DDX17, DDX19A, DDX19B, DDX39B, DDX3X, DDX3Y, DDX5, DDX6, DECR1, DENR, DEPTOR, DES, DGLUCY, DHODH, DHRS11, DHRS4, DHRS7, DHRS7B, DHRS7C, DHX9, DIABLO, DLAT, DLD, DLST, DMAC1, DMAC2L, DMD, DMTN, DNAH7, DNAJA2, DNAJA3, DNAJA4, DNAJB4, DNAJC11, DNM1L, DNM2, DNPEP, DNPH1, DPP3, DPT, DPY30, DPYSL2, DPYSL3, DRG2, DSTN, DTNA, DUSP3, DUT, DYNC1H1, DYNC1I2, DYNC1LI1, DYNLL2, DYNLT1, DYNLT3, DYSF, ECH1, ECHDC3, ECHS1, ECI1, ECI2, ECPAS, EEF1A1, EEF1A2, EEF1B2, EEF1D, EEF1G, EEF2, EFTUD2, EHBP1L1, EHD1, EHD2, EHD4, EIF1, EIF1AY, EIF2A, EIF2B2, EIF2S1, EIF2S2, EIF2S3, EIF3A, EIF3B, EIF3C, EIF3D, EIF3E, EIF3F, EIF3G, EIF3H, EIF3I, EIF3J, EIF3K, EIF3L, EIF3M, EIF4A2, EIF4B, EIF4E, EIF4E2, EIF4G1, EIF4G2, EIF4H, EIF5, EIF5A, ELAVL1, ELOB, ELOC, EMD, EMILIN1, EML1, EML2, ENDOD1, ENO1, ENO2, ENO3, ENOPH1, ENPP4, ENSA, ENY2, EPB41, EPB42, EPDR1, EPHX1, EPHX2, EPM2A, EPN1, EPRS1, ERAP1, ERGIC1, ERLIN2, ERP29, ESD, ESYT1, ESYT2, ETFA, ETFB, ETFDH, F12, F13A1, F2, FABP3, FABP4, FABP5, FAH, FAHD1, FAHD2A, FAM114A2, FAM162A, FAM240C, FARSA, FARSB, FASTKD4, FASTKD5, FAU, FBL, FBLN1, FBLN2, FBLN5, FBN1, FBP2, FDPS, FECH, FEM1A, FERMT2, FGA, FGB, FGG, FH, FHL1, FHL3, FHOD1, FIS1, FITM1, FKBP1A, FKBP2, FKBP3, FKBP5, FKBP7, FLNA, FLNB, FLNC, FLOT1, FLOT2, FN1, FN3K, FN3KRP, FNTA, FRMD3, FSCN1, FSD2, FTH1, FTL, FUBP1, FUNDC2, FUS, FXN, FXR1, FYCO1, G3BP1, G3BP2, GAA, GABARAP, GALE, GALK1, GALM, GAMT, GANAB, GAPDH, GARS1, GART, GATAD2B, GATC, GBE1, GC, GCDH, GCLM, GDI1, GDI2, GET3, GET4, GFM1, GFPT1, GGCT, GLG1, GLO1, GLOD4, GLRX, GLRX3, GLRX5, GLUD1, GLUL, GMPPB, GMPR, GNA11, GNAI2, GNAS, GNB2, GNG12, GNPDA1, GOLGA4, GOSR2, GOT1, GOT2, GPC1, GPD1, GPD1L, GPD2, GPI, GPS1, GPT, GPT2, GPX1, GPX4, GRB2, GRHPR, GRPEL1, GRSF1, GSN, GSPT1, GSPT2, GSR, GSS, GSTK1, GSTM1, GSTM2, GSTM3, GSTM4, GSTO1, GSTP1, GSTT1, GSTT2, GSTZ1, GTPBP10, GUF1, GUSB, GYG1, GYPC, GYS1, H1-0, H1-2, H2AC20, H2AC21, H2AC8, H2AZ1, H2BC12, H3-3B, H4C16, H6PD, HACD1, HACL2, HADH, HADHA, HADHB, HAGH, HARS1, HAX1, HBA2, HBB, HBD, HBG1, HBG2, HBM, HBS1L, HDDC2, HDGF, HDHD2, HDHD3, HDHD5, HEBP2, HGS, HHATL, HIBADH, HIBCH, HIGD1A, HIKESHI, HINT1, HINT2, HINT3, HK1, HLA-A, HLA-DPA1, HLA-DRA, HLA-DRB1, HLA-DRB5, HLCS, HMBS, HMGB1, HMGB2, HMGCS2, HNRNPA0, HNRNPA1, HNRNPA2B1, HNRNPA3, HNRNPAB, HNRNPC, HNRNPD, HNRNPDL, HNRNPF, HNRNPH1, HNRNPH2, HNRNPH3, HNRNPK, HNRNPL, HNRNPM, HNRNPR, HNRNPU, HNRNPUL2, HOMER1, HOMER3, HP, HPR, HPRT1, HPX, HRC, HRG, HSCB, HSD17B10, HSD17B12, HSD17B4, HSD17B8, HSDL2, HSP90AA1, HSP90AB1, HSP90B1, HSPA12B, HSPA1A, HSPA2, HSPA4, HSPA5, HSPA8, HSPA9, HSPB1, HSPB2, HSPB3, HSPB6, HSPB7, HSPB8, HSPD1, HSPE1, HSPG2, HTD2, HTRA2, HTT, HUWE1, HYI, HYPK, IAH1, IARS1, IARS2, IBA57, IDH1, IDH2, IDH3A, IDH3B, IDH3G, IDI1, IDI2, IGFBP7, ILF3, ILK, IMMT, IMPA1, IMPA2, IMPDH2, INPP4B, IPO5, IPO7, IQGAP1, IRGQ, ISCA2, ISOC1, ISOC2, IST1, ITGA1, ITGA7, ITGB1, ITGB1BP2, ITGB3, ITIH1, ITIH2, ITIH4, ITIH5, IVD, JAGN1, JPH1, JPH2, JPT1, JSRP1, KARS1, KCNC1, KCTD12, KDM6B, KGD4, KHDRBS1, KHSRP, KIF5B, KLC1, KLHL31, KLHL40, KLHL41, KNG1, KPNA1, KPNA3, KPNA4, KPNB1, KRT1, KRT10, KRT14, KRT8, KRT9, KSR2, KTI12, KTN1, KYAT1, L2HGDH, LACTB, LACTB2, LAMA2, LAMA4, LAMA5, LAMB1, LAMB2, LAMC1, LAMP2, LAMTOR3, LAMTOR5, LANCL1, LAP3, LARS1, LASP1, LCMT1, LDAF1, LDB3, LDHA, LDHB, LDHD, LETM1, LGALS1, LGALS3, LGALSL, LIMCH1, LMAN1, LMAN2, LMAN2L, LMCD1, LMNA, LMNB1, LMNB2, LMOD2, LMOD3, LNPK, LOC102724023, LONP1, LPIN1, LPP, LRG1, LRPAP1, LRPPRC, LRRC14B, LRRC20, LRRC39, LRRC47, LRRFIP1, LRRFIP2, LSM8, LSS, LTA4H, LUM, LYPLA1, LYPLA2, LYPLAL1, LYRM7, MACROD1, MACROH2A1, MAN2C1, MANF, MAOA, MAOB, MAP2K1, MAP2K2, MAP2K3, MAP2K4, MAP2K6, MAP3K20, MAP4, MAPK1, MAPK12, MAPK14, MAPKAPK2, MAPRE1, MAPRE2, MAPT, MARCKS, MARS1, MAT2A, MAT2B, MATR3, MB, MBNL1, MCCC1, MCCC2, MCEE, MCTS1, MCU, MDH1, MDH2, ME1, ME2, MECR, MEMO1, METAP1, METTL26, MFAP4, MFN1, MFN2, MGLL, MGST3, MICOS10, MIF, MIX23, MLH3, MLIP, MLYCD, MMAB, MME, MMUT, MOCS2, MOGS, MPC2, MPI, MPO, MPST, MRPL12, MRPL13, MRPL17, MRPL19, MRPL30, MRPL38, MRPL4, MRPL41, MRPL58, MRPS11, MRPS23, MRPS31, MRPS34, MRPS35, MRPS7, MSI2, MSN, MSRA, MSRB2, MSRB3, MT-ATP6, MT-ATP8, MT-CO1, MT-CO2, MT-CO3, MT-CYB, MT-ND2, MT-ND5, MTAP, MTCH2, MTDH, MTHFD1, MTM1, MTPN, MTX1, MTX2, MUSTN1, MVP, MYBPC1, MYBPC2, MYBPH, MYH1, MYH10, MYH11, MYH13, MYH14, MYH15, MYH2, MYH3, MYH4, MYH6, MYH7, MYH8, MYH9, MYL1, MYL11, MYL12B, MYL2, MYL3, MYL4, MYL6, MYL6B, MYL9, MYLK2, MYO18A, MYO1B, MYO1C, MYOM1, MYOM2, MYOM3, MYOT, MYOZ1, MYOZ2, MYOZ3, MYPN, NACA, NAGK, NAMPT, NAP1L1, NAP1L4, NAPA, NAPRT, NARS1, NAXD, NAXE, NBAS, NDRG2, NDUFA10, NDUFA11, NDUFA12, NDUFA13, NDUFA2, NDUFA3, NDUFA5, NDUFA6, NDUFA7, NDUFA8, NDUFA9, NDUFAB1, NDUFAF4, NDUFAF5, NDUFAF6, NDUFAF7, NDUFB1, NDUFB10, NDUFB11, NDUFB3, NDUFB4, NDUFB5, NDUFB6, NDUFB7, NDUFB8, NDUFB9, NDUFC1, NDUFC2, NDUFS1, NDUFS2, NDUFS3, NDUFS4, NDUFS5, NDUFS6, NDUFS7, NDUFS8, NDUFV1, NDUFV2, NDUFV3, NEB, NEDD8, NEK7, NES, NEXN, NFIC, NFU1, NHERF2, NHLRC2, NIBAN1, NID1, NID2, NIF3L1, NIPSNAP2, NIPSNAP3A, NIPSNAP3B, NIT1, NIT2, NLN, NLRX1, NME1, NME2, NNMT, NNT, NOL3, NONO, NOS1, NPEPL1, NPEPPS, NPLOC4, NPM1, NQO2, NRAP, NRBP1, NRP1, NSF, NSFL1C, NSUN2, NT5C, NT5C1A, NT5C2, NT5C3A, NT5DC1, NTMT1, NTPCR, NUBP2, NUCB1, NUCLEOLIN, NUDCD3, NUDT19, NUDT2, NUDT9, NUMA1, NUP133, NUP62, NUP98, NUTF2, NXN, OAT, OBSCN, OCIAD1, OGDH, OGN, OLA1, OMA1, OPA1, OPLAH, ORM1, ORM2, OSBP, OSBPL1A, OTUB1, OTUD4, OVCA2, OXCT1, OXSM, OXSR1, P4HB, PA2G4, PABPC4, PABPN1, PACSIN2, PACSIN3, PADI2, PAFAH1B1, PAFAH1B2, PAFAH1B3, PAICS, PAK1, PAK2, PALLD, PANK4, PARK7, PARP1, PARVB, PBDC1, PBXIP1, PCBD1, PCBD2, PCBP1, PCBP2, PCCA, PCCB, PCMT1, PCYOX1, PCYT1A, PCYT2, PDAP1, PDCD5, PDCD6, PDCD6IP, PDHA1, PDHB, PDHX, PDIA3, PDIA6, PDK2, PDLIM1, PDLIM3, PDLIM5, PDLIM7, PDP1, PDPR, PEA15, PEBP1, PELO, PEPD, PERM1, PF4, PFDN1, PFDN2, PFDN5, PFDN6, PFKFB1, PFKFB2, PFKL, PFKM, PFKP, PFN1, PFN2, PGAM1, PGAM2, PGD, PGK1, PGK2, PGLS, PGM1, PGM2L1, PGM3, PGM5, PGP, PGRMC1, PGRMC2, PHB1, PHB2, PHKA1, PHKB, PHKG1, PHPT1, PHYH, PHYHD1, PHYKPL, PICALM, PIN1, PIP4K2B, PITHD1, PITPNA, PITRM1, PKM, PLAA, PLCD4, PLEC, PLEKHF1, PLG, PLGRKT, PLIN1, PLIN2, PLIN3, PLIN4, PLIN5, PLOD1, PLP2, PLPBP, PLS3, PMPCA, PMPCB, PNP, PNPLA6, PNPO, POGLUT3, POLDIP2, POLG, PON1, PON2, POSTN, POTEE, POTEF, PPA1, PPA2, PPBP, PPIA, PPIB, PPIE, PPIF, PPIL3, PPM1A, PPME1, PPP1CB, PPP1R12B, PPP1R1A, PPP1R2, PPP1R3A, PPP1R7, PPP2CB, PPP2R1A, PPP2R2A, PPP2R5A, PPP2R5D, PPP3CA, PPP3CB, PPP3R1, PPP5C, PPT1, PRDX1, PRDX2, PRDX3, PRDX4, PRDX5, PRDX6, PREB, PRELP, PREP, PRKAA2, PRKAB2, PRKACA, PRKAG1, PRKAR1A, PRKAR2A, PRKCSH, PRKDC, PRKG1, PRKN, PRKRA, PRMT1, PROB1, PRPS1, PRPSAP1, PRPSAP2, PRR33, PRUNE1, PRXL2A, PSAP, PSMA1, PSMA2, PSMA3, PSMA4, PSMA5, PSMA6, PSMA7, PSMB1, PSMB2, PSMB3, PSMB4, PSMB5, PSMB6, PSMB7, PSMC1, PSMC2, PSMC3, PSMC4, PSMC5, PSMC6, PSMD1, PSMD10, PSMD11, PSMD12, PSMD13, PSMD2, PSMD3, PSMD4, PSMD5, PSMD6, PSMD7, PSMD8, PSME1, PSME2, PSMF1, PTCD3, PTGES2, PTGES3, PTGES3L, PTGR1, PTGR2, PTP4A1, PTPA, PTPN11, PTRHD1, PUDP, PUF60, PUM1, PURA, PURB, PVALB, PYGB, PYGM, QARS1, QDPR, R3HCC1, RAB10, RAB11B, RAB12, RAB14, RAB1B, RAB21, RAB2A, RAB5B, RAB7A, RABGAP1, RAC1, RACK1, RAD23A, RAD23B, RALA, RALY, RAN, RAP1A, RAPH1, RARS1, RASIP1, RBBP7, RBKS, RBM3, RBM38, RBM4, RBP4, RCC1, RCN1, RCN2, RCN3, RDH14, RDX, REEP5, RER1, RETREG1, RHAG, RHOA, RILP, RMDN1, RNF123, RNF181, RNH1, RNPEP, RPA3, RPIA, RPL10, RPL10A, RPL11, RPL12, RPL13, RPL14, RPL15, RPL17, RPL18, RPL18A, RPL19, RPL21, RPL22, RPL23A, RPL24, RPL26L1, RPL27, RPL27A, RPL28, RPL31, RPL35A, RPL38, RPL3L, RPL4, RPL5, RPL6, RPL7, RPL7A, RPL8, RPLP0, RPLP1, RPLP2, RPN1, RPN2, RPRD1B, RPS10, RPS11, RPS12, RPS13, RPS14, RPS15, RPS15A, RPS16, RPS17, RPS18, RPS19, RPS2, RPS20, RPS21, RPS23, RPS24, RPS25, RPS26, RPS27, RPS27A, RPS27L, RPS28, RPS29, RPS3, RPS3A, RPS4X, RPS5, RPS6, RPS6KA3, RPS6KA6, RPS6KB1, RPS7, RPS8, RPS9, RPSA, RRAD, RRAS, RSU1, RTCA, RTCB, RTN2, RTN3, RTN4, RTN4IP1, RTRAF, RUVBL1, RWDD1, RYR1, S100A1, S100A10, S100A11, S100A13, S100A16, S100A4, S100A6, S100A8, S100A9, SAE1, SAMM50, SAR1A, SAR1B, SARS1, SARS2, SBDS, SCARB2, SCCPDH, SCFD1, SCFD2, SCO1, SCP2, SCRN2, SCRN3, SDHA, SDHB, SDHC, SEC22B, SEC23A, SEC31A, SELENBP1, SEPTIN11, SEPTIN2, SEPTIN6, SEPTIN7, SERAC1, SERBP1, SERPINA1, SERPINA3, SERPINA4, SERPINA7, SERPINB1, SERPINB6, SERPINC1, SERPIND1, SERPINF1, SERPINF2, SERPING1, SERPINH1, SET, SETD7, SF3B2, SF3B4, SFPQ, SGCA, SGCB, SGCD, SGCG, SGTA, SH3BGR, SH3BGRL, SH3BGRL3, SH3GL1, SH3GLB1, SH3GLB2, SHMT1, SHMT2, SIAE, SIRT2, SIRT3, SIRT5, SKP1, SLC16A1, SLC16A3, SLC22A25, SLC25A11, SLC25A12, SLC25A20, SLC25A24, SLC25A3, SLC25A4, SLC25A42, SLC25A5, SLC25A6, SLC27A1, SLC2A1, SLC2A4, SLC35E2B, SLC37A4, SLC44A2, SLC4A1, SLIRP, SLMAP, SMAP1, SMIM11, SMPX, SMTNL1, SMTNL2, SMYD1, SMYD2, SNAP23, SNAP29, SNCA, SND1, SNRPB, SNRPD2, SNRPE, SNTA1, SNTB1, SNTB2, SNX2, SNX21, SNX27, SNX3, SNX5, SNX6, SOD1, SOD2, SOD3, SORBS1, SPARC, SPEG, SPG7, SPPL2A, SPR, SPRYD4, SPTA1, SPTAN1, SPTB, SPTBN1, SQSTM1, SRI, SRL, SRP14, SRPRA, SRSF1, SRSF11, SRSF3, SRSF7, SSB, SSBP1, SSR1, SSR4, ST13, STAC3, STAT3, STAT5B, STBD1, STIM1, STIP1, STOM, STOML2, STRAP, STRN3, STUB1, STX4, STXBP3, STYXL2, SUB1, SUCLA2, SUCLG1, SUCLG2, SULT1A1, SULT1A3, SUMO1, SUMO2, SUN1, SUN2, SUOX, SUPV3L1, SURF4, SVIL, SWAP70, SYNCRIP, SYNE2, SYNJ2BP, SYNM, SYNPO, SYNPO2, SYNPO2L, SYPL2, TACC2, TACO1, TAF15, TAGLN, TAGLN2, TALDO1, TATDN1, TBC1D15, TBC1D17, TBC1D4, TBCA, TBCE, TCAP, TCP1, TECR, TF, TFAM, TFRC, TGFBI, TGM2, THAP4, THBS1, THBS4, THOP1, THY1, TIMM13, TIMM44, TIMM50, TIMM8A, TINAGL1, TIPRL, TJP1, TKT, TLN1, TLN2, TMBIM1, TMCO1, TMED10, TMED7, TMEM109, TMEM11, TMEM126A, TMEM143, TMEM14C, TMEM182, TMEM205, TMEM33, TMEM43, TMEM65, TMLHE, TMOD1, TMOD4, TMPO, TMT1A, TMX1, TMX3, TMX4, TNNC1, TNNC2, TNNI1, TNNI2, TNNT1, TNNT3, TNPO1, TNS1, TNXB, TOLLIP, TOM1, TOMM70, TOR1AIP1, TPD52L2, TPI1, TPM1, TPM2, TPM3, TPM4, TPP1, TPP2, TPPP, TPPP3, TPR, TPSB2, TPT1, TRAP1, TRAPPC3, TRDN, TRIM28, TRIM54, TRIM72, TRIP10, TRMT10C, TSFM, TSLIG1, TSLIG3A, TSLIG3B, TSN, TSNAX, TST, TTLL12, TTN, TTR, TUBA1B, TUBA1C, TUBA3C, TUBA4A, TUBA8, TUBB, TUBB2A, TUBB2B, TUBB4A, TUBB4B, TUBG1, TUFM, TWF2, TXLNB, TXN, TXN2, TXNDC12, TXNDC17, TXNDC5, TXNL1, TXNRD1, U2AF2, UBA1, UBAC1, UBAP2, UBE2B, UBE2D3, UBE2D4, UBE2F, UBE2G1, UBE2H, UBE2I, UBE2K, UBE2L3, UBE2M, UBE2N, UBE2O, UBE2V2, UBQLN1, UCHL1, UCHL3, UFC1, UFD1, UGDH, UGGT1, UGP2, UNC45B, UQCR10, UQCR11, UQCRB, UQCRC1, UQCRC2, UQCRFS1, UQCRH, UQCRQ, UROD, USO1, USP14, USP15, USP24, USP47, USP5, USP7, USP9X, VAPA, VAPB, VARS1, VBP1, VCAN, VCL, VCP, VDAC1, VDAC2, VDAC3, VIM, VKORC1L1, VPS13C, VPS13D, VPS25, VPS26A, VPS35, VPS35L, VPS4A, VTN, VWA8, VWF, WARS1, WASHC5, WBP2, WDR1, WDR37, WDR77, XIRP1, XIRP2, XPNPEP1, XPO1, XPO4, XRCC5, XRCC6, YARS1, YBX3, YWHAB, YWHAE, YWHAG, YWHAQ, YWHAZ, ZC3H8, ZMPSTE24, ZNF207, ZYG11B, ZYX

Column: 41467_2025_56896_MOESM28_ESM.xlsx-supplementary_dataset_26-Unnamed_1
Genes (1684): A1BG, A2M, AAMDC, AARS1, AARSD1, AASDHPPT, ABCE1, ABCF1, ABHD10, ABHD11, ABHD14B, ABLIM1, ABLIM2, ACAA2, ACAD8, ACADM, ACADS, ACADSB, ACADVL, ACAT1, ACO1, ACO2, ACOT13, ACOT2, ACOT9, ACP1, ACSF2, ACSL1, ACSL3, ACSL4, ACSS1, ACTA1, ACTA2, ACTB, ACTBL2, ACTC1, ACTN1, ACTN2, ACTN3, ACTN4, ACTR1A, ACTR1B, ACTR2, ACTR3, ACY1, ACYP2, ADH1B, ADH5, ADHFE1, ADI1, ADIPOQ, ADIRF, ADK, ADPRHL1, ADPRS, ADSL, ADSS1, AFG3L2, AFM, AGL, AHCY, AHCYL2, AHNAK, AHSA1, AHSG, AIFM1, AIMP1, AIMP2, AK1, AK2, AK3, AKAP1, AKAP12, AKR1A1, AKR1B1, AKR1C2, AKR1C3, AKR7A2, ALAD, ALB, ALDH1A1, ALDH1A2, ALDH1B1, ALDH1L1, ALDH2, ALDH3A2, ALDH4A1, ALDH5A1, ALDH6A1, ALDH7A1, ALDH9A1, ALDOA, ALDOC, ALPK3, ALYREF, AMBP, AMPD1, ANK1, ANK2, ANKRD2, ANP32A, ANP32E, ANXA1, ANXA11, ANXA2, ANXA3, ANXA5, ANXA6, ANXA7, AOC3, AP2A2, APCS, APEH, APEX1, API5, APMAP, APOA1, APOA2, APOA4, APOB, APOC1, APOE, APOH, APOO, APOOL, APPL1, APRT, ARCN1, ARF1, ARHGAP1, ARHGAP17, ARHGDIA, ARL6IP5, ARL8B, ARMC1, ART3, ASAH1, ASB2, ASPA, ASPN, ASS1, ATAD1, ATAD3A, ATIC, ATL2, ATOX1, ATP1A1, ATP1A2, ATP1B1, ATP1B4, ATP2A1, ATP2A2, ATP5F1A, ATP5F1B, ATP5F1C, ATP5F1D, ATP5ME, ATP5MF, ATP5MG, ATP5MK, ATP5PB, ATP5PD, ATP5PF, ATP5PO, ATP6V1A, ATP6V1B2, BAG3, BAG6, BANF1, BAX, BAZ1B, BCAM, BCAP29, BCAP31, BCAT2, BCKDK, BCL2L13, BCLAF1, BCS1L, BDH1, BGN, BIN1, BKGD, BLMH, BLVRA, BLVRB, BOLA2B, BPGM, BSG, BST2, BTF3, BTF3L4, BZW2, C1QBP, C1R, C3, C4A, C6orf136, C8A, CA1, CA2, CA3, CA4, CA8, CAB39, CACNA1S, CACNA2D1, CACNB1, CACNG1, CALD1, CALM1, CALR, CALU, CAMK2A, CAMK2B, CAMK2D, CAMK2G, CAND1, CAND2, CANX, CAP1, CAP2, CAPN1, CAPN2, CAPN3, CAPNS1, CAPZA1, CAPZA2, CAPZB, CARD19, CARHSP1, CARM1, CARS2, CASQ1, CASQ2, CAST, CAT, CAV1, CAVIN1, CAVIN2, CAVIN3, CAVIN4, CBR1, CBR4, CCDC124, CCS, CCT2, CCT3, CCT4, CCT5, CCT6A, CCT7, CCT8, CD36, CD38, CD44, CD59, CD9, CD99, CDC42, CDH13, CDK5, CDNF, CES2, CFB, CFH, CFHR1, CFL1, CFL2, CHCHD3, CHMP2A, CHMP3, CHMP4B, CHP1, CHTOP, CIRBP, CISD1, CKB, CKM, CKMT2, CLIC5, CLIP1, CLNS1A, CLTB, CLTC, CLU, CLUH, CMA1, CMBL, CMC2, CMPK1, CMYA5, CNDP2, CNIH4, CNN1, COA3, COASY, COL14A1, COL15A1, COL1A1, COL1A2, COL4A1, COL4A2, COL6A1, COL6A2, COL6A3, COL6A6, COMT, COMTD1, COPA, COPG1, COPS2, COPS3, COPS4, COPS5, COPS6, COPS8, COQ10A, COQ3, COQ5, COQ6, COQ7, COQ8A, COQ9, CORO1C, CORO6, COX17, COX4I1, COX5A, COX5B, COX6A2, COX6B1, COX6C, COX7A1, COX7A2, COX7C, COXFA4, CP, CPA3, CPNE1, CPPED1, CPT1B, CPT2, CRADD, CRAT, CRIP2, CRKL, CRYAB, CRYZ, CS, CSDE1, CSE1L, CSNK2A1, CSNK2B, CSRP1, CSRP3, CSTB, CTBP1, CTNNA1, CTSB, CTSD, CTSG, CUL1, CUL3, CUL4A, CUL5, CUTA, CUTC, CYB5A, CYB5B, CYB5R1, CYB5R3, CYC1, CYCS, CYFIP1, CYRIB, CZIB, DAD1, DAG1, DARS1, DBI, DBT, DCAF6, DCN, DCPH1, DCPS, DCTN1, DCTN2, DCTPP1, DCUN1D1, DCXR, DDAH1, DDAH2, DDB1, DDOST, DDT, DDX1, DDX17, DDX19A, DDX39B, DDX3X, DDX3Y, DECR1, DEPTOR, DES, DGLUCY, DHODH, DHRS11, DHRS7, DHRS7B, DHRS7C, DHX9, DIABLO, DLAT, DLD, DLST, DMAC2L, DMD, DNAH7, DNAJA2, DNAJA3, DNAJA4, DNAJB4, DNM1L, DNM2, DNPEP, DNPH1, DPP3, DPT, DPYSL2, DPYSL3, DRG2, DSTN, DUSP3, DYNC1H1, DYNC1I2, DYNC1LI1, DYNLL2, DYSF, ECH1, ECHDC3, ECHS1, ECI1, ECI2, ECPAS, EEF1A1, EEF1A2, EEF1B2, EEF1D, EEF1G, EEF2, EFTUD2, EHBP1L1, EHD1, EHD2, EHD4, EIF1, EIF2B2, EIF2S1, EIF2S2, EIF2S3, EIF3A, EIF3B, EIF3C, EIF3D, EIF3E, EIF3F, EIF3G, EIF3H, EIF3I, EIF3J, EIF3K, EIF3L, EIF3M, EIF4A2, EIF4B, EIF4E, EIF4G1, EIF4G2, EIF4H, EIF5, EIF5A, ELAVL1, ELOB, ELOC, EMD, EMILIN1, EML1, EML2, ENDOD1, ENO1, ENO2, ENO3, ENOPH1, ENSA, EPB41, EPB42, EPDR1, EPHX1, EPHX2, EPM2A, EPRS1, ERAP1, ERLIN2, ERP29, ESD, ESYT1, ESYT2, ETFA, ETFB, ETFDH, F12, F13A1, F2, FABP3, FABP4, FABP5, FAH, FAHD1, FAHD2A, FAM114A2, FAM162A, FARSA, FARSB, FASTKD4, FAU, FBL, FBLN1, FBLN2, FBLN5, FBN1, FBP2, FDPS, FECH, FEM1A, FERMT2, FGA, FGB, FGG, FH, FHL1, FHL3, FHOD1, FIS1, FITM1, FKBP1A, FKBP2, FKBP3, FKBP5, FKBP7, FLNA, FLNB, FLNC, FLOT1, FLOT2, FN1, FN3K, FSCN1, FTH1, FTL, FUBP1, FUNDC2, FUS, FXN, FXR1, FYCO1, G3BP1, G3BP2, GAA, GALE, GAMT, GANAB, GAPDH, GARS1, GART, GATAD2B, GBE1, GC, GCLM, GDI1, GDI2, GET3, GFM1, GGCT, GLG1, GLO1, GLOD4, GLRX, GLRX3, GLRX5, GLUD1, GLUL, GMPPB, GNA11, GNAI2, GNB2, GNPDA1, GOLGA4, GOT1, GOT2, GPC1, GPD1, GPD1L, GPD2, GPI, GPS1, GPT, GPT2, GPX1, GPX4, GRB2, GRHPR, GSN, GSPT1, GSPT2, GSR, GSS, GSTK1, GSTM1, GSTM2, GSTM3, GSTO1, GSTP1, GSTT1, GSTZ1, GUF1, GYG1, GYS1, H1-0, H1-2, H2AC20, H2AC21, H2AC8, H2AZ1, H2BC12, H4C16, H6PD, HACD1, HACL2, HADH, HADHA, HADHB, HAGH, HARS1, HAX1, HBA2, HBB, HBD, HBG1, HBS1L, HDDC2, HDGF, HDHD2, HDHD3, HDHD5, HEBP2, HGS, HHATL, HIBADH, HIBCH, HIKESHI, HINT1, HINT2, HINT3, HK1, HLA-A, HLA-DRA, HLA-DRB1, HMGB1, HMGB2, HMGCS2, HNRNPA0, HNRNPA1, HNRNPA2B1, HNRNPA3, HNRNPAB, HNRNPC, HNRNPD, HNRNPDL, HNRNPF, HNRNPH1, HNRNPH2, HNRNPH3, HNRNPK, HNRNPL, HNRNPM, HNRNPU, HOMER1, HOMER3, HP, HPRT1, HPX, HRC, HRG, HSD17B10, HSD17B12, HSD17B4, HSD17B8, HSDL2, HSP90AA1, HSP90AB1, HSP90B1, HSPA12B, HSPA1A, HSPA2, HSPA4, HSPA5, HSPA8, HSPA9, HSPB1, HSPB2, HSPB3, HSPB6, HSPB7, HSPB8, HSPD1, HSPE1, HSPG2, HTRA2, HUWE1, HYI, HYPK, IAH1, IARS1, IARS2, IDH1, IDH2, IDH3A, IDH3B, IDH3G, IDI1, IDI2, ILF3, ILK, IMMT, IMPA1, IMPDH2, IPO5, IPO7, IQGAP1, ISCA2, ISOC1, ISOC2, IST1, ITGA7, ITGB1, ITIH1, ITIH2, ITIH4, ITIH5, IVD, JAGN1, JPH1, JPH2, JPT1, JSRP1, KARS1, KCNC1, KCTD12, KDM6B, KGD4, KHDRBS1, KHSRP, KIF5B, KLHL40, KLHL41, KNG1, KPNA1, KPNA3, KPNA4, KPNB1, KRT1, KRT14, KRT8, KTI12, KTN1, KYAT1, L2HGDH, LACTB, LACTB2, LAMA2, LAMA4, LAMB1, LAMB2, LAMC1, LAMP2, LAMTOR5, LANCL1, LAP3, LASP1, LCMT1, LDAF1, LDB3, LDHA, LDHB, LDHD, LETM1, LGALS1, LGALS3, LGALSL, LIMCH1, LMAN1, LMAN2, LMCD1, LMNA, LMNB1, LMNB2, LMOD2, LMOD3, LNPK, LOC102724023, LONP1, LPIN1, LPP, LRG1, LRPAP1, LRPPRC, LRRC14B, LRRC20, LRRC39, LRRC47, LRRFIP1, LSM8, LSS, LTA4H, LUM, LYPLA1, LYPLAL1, LYRM7, MACROD1, MACROH2A1, MAN2C1, MAOA, MAOB, MAP2K1, MAP2K2, MAP2K3, MAP2K4, MAP2K6, MAP3K20, MAP4, MAPK1, MAPK12, MAPK14, MAPRE1, MAPRE2, MAPT, MAT2A, MAT2B, MATR3, MB, MCCC1, MCCC2, MCTS1, MCU, MDH1, MDH2, ME1, ME2, MECR, MEMO1, METAP1, METTL26, MFAP4, MGLL, MGST3, MICOS10, MIF, MIX23, MLH3, MLIP, MLYCD, MME, MMUT, MOGS, MPC2, MPI, MPO, MPST, MRPL12, MRPL13, MRPL17, MRPL58, MRPS11, MRPS31, MRPS34, MSI2, MSN, MSRB2, MT-ATP6, MT-ATP8, MT-CO1, MT-CO2, MT-ND2, MT-ND5, MTCH2, MTHFD1, MTM1, MTPN, MTX1, MTX2, MUSTN1, MVP, MYBPC1, MYBPC2, MYBPH, MYH1, MYH10, MYH11, MYH13, MYH14, MYH15, MYH2, MYH3, MYH4, MYH6, MYH7, MYH8, MYH9, MYL1, MYL11, MYL12B, MYL2, MYL3, MYL4, MYL6, MYL6B, MYL9, MYLK2, MYO18A, MYO1C, MYOM1, MYOM2, MYOM3, MYOT, MYOZ1, MYOZ2, MYOZ3, MYPN, NACA, NAGK, NAMPT, NAP1L4, NAPA, NAPRT, NARS1, NAXD, NAXE, NBAS, NDRG2, NDUFA10, NDUFA11, NDUFA12, NDUFA13, NDUFA2, NDUFA3, NDUFA5, NDUFA6, NDUFA7, NDUFA8, NDUFA9, NDUFAB1, NDUFAF4, NDUFAF5, NDUFAF7, NDUFB1, NDUFB10, NDUFB11, NDUFB3, NDUFB4, NDUFB5, NDUFB6, NDUFB7, NDUFB8, NDUFB9, NDUFC1, NDUFC2, NDUFS1, NDUFS2, NDUFS3, NDUFS4, NDUFS5, NDUFS6, NDUFS7, NDUFS8, NDUFV1, NDUFV2, NDUFV3, NEB, NEDD8, NEK7, NES, NEXN, NFIC, NFU1, NHLRC2, NIBAN1, NID1, NID2, NIF3L1, NIPSNAP2, NIPSNAP3A, NIPSNAP3B, NIT1, NIT2, NLRX1, NME1, NME2, NNMT, NNT, NOL3, NPEPL1, NPEPPS, NPLOC4, NPM1, NQO2, NRAP, NRBP1, NSF, NSFL1C, NT5C, NT5C1A, NT5C3A, NT5DC1, NTMT1, NUBP2, NUCB1, NUCLEOLIN, NUDT19, NUDT2, NUDT9, NUMA1, NUP62, NUTF2, NXN, OBSCN, OCIAD1, OGDH, OGN, OLA1, OPA1, OPLAH, ORM1, ORM2, OSBP, OSBPL1A, OTUB1, OVCA2, OXCT1, OXSM, OXSR1, P4HB, PA2G4, PABPC4, PACSIN2, PACSIN3, PADI2, PAFAH1B1, PAFAH1B2, PAFAH1B3, PAICS, PAK1, PAK2, PALLD, PANK4, PARK7, PARP1, PARVB, PBDC1, PBXIP1, PCBD1, PCBD2, PCBP1, PCBP2, PCCB, PCMT1, PCYOX1, PCYT1A, PCYT2, PDAP1, PDCD5, PDCD6IP, PDHA1, PDHB, PDHX, PDIA3, PDIA6, PDK2, PDLIM1, PDLIM3, PDLIM5, PDLIM7, PDP1, PDPR, PEA15, PEBP1, PELO, PEPD, PERM1, PFDN1, PFDN2, PFDN6, PFKL, PFKM, PFN1, PFN2, PGAM1, PGAM2, PGD, PGK1, PGK2, PGLS, PGM1, PGM3, PGM5, PGP, PGRMC1, PGRMC2, PHB1, PHB2, PHKA1, PHKB, PHKG1, PHPT1, PHYKPL, PIN1, PITHD1, PITPNA, PITRM1, PKM, PLAA, PLCD4, PLEC, PLEKHF1, PLG, PLGRKT, PLIN2, PLIN3, PLIN4, PLIN5, PLOD1, PLP2, PLPBP, PLS3, PMPCA, PMPCB, PNP, PNPO, POGLUT3, POLDIP2, POLG, PON1, POSTN, POTEE, POTEF, PPA1, PPA2, PPBP, PPIA, PPIB, PPIE, PPIF, PPME1, PPP1CB, PPP1R12B, PPP1R1A, PPP1R2, PPP1R3A, PPP1R7, PPP2CB, PPP2R1A, PPP2R2A, PPP2R5D, PPP3CA, PPP3CB, PPP3R1, PPP5C, PPT1, PRDX1, PRDX2, PRDX3, PRDX4, PRDX5, PRDX6, PREB, PRELP, PREP, PRKAA2, PRKAB2, PRKACA, PRKAG1, PRKAR1A, PRKAR2A, PRKCSH, PRKDC, PRKG1, PRMT1, PROB1, PRPS1, PRPSAP1, PRPSAP2, PRR33, PRXL2A, PSAP, PSMA1, PSMA2, PSMA3, PSMA4, PSMA5, PSMA6, PSMA7, PSMB1, PSMB2, PSMB3, PSMB4, PSMB5, PSMB6, PSMB7, PSMC1, PSMC2, PSMC3, PSMC4, PSMC5, PSMC6, PSMD1, PSMD10, PSMD11, PSMD12, PSMD13, PSMD2, PSMD3, PSMD4, PSMD5, PSMD6, PSMD7, PSMD8, PSME1, PSME2, PSMF1, PTCD3, PTGES2, PTGES3, PTGES3L, PTGR1, PTGR2, PTPA, PTPN11, PTRHD1, PUDP, PURA, PVALB, PYGB, PYGM, QARS1, QDPR, RAB10, RAB11B, RAB12, RAB14, RAB1B, RAB21, RAB2A, RAB5B, RAB7A, RABGAP1, RAC1, RACK1, RAD23B, RALA, RALY, RAN, RAP1A, RARS1, RBKS, RBM3, RBM4, RBP4, RCC1, RCN1, RCN2, RDH14, RDX, REEP5, RER1, RETREG1, RHOA, RILP, RMDN1, RNF123, RNH1, RNPEP, RPA3, RPIA, RPL10A, RPL11, RPL12, RPL13, RPL14, RPL15, RPL17, RPL18, RPL18A, RPL19, RPL21, RPL23A, RPL24, RPL26L1, RPL27, RPL27A, RPL31, RPL3L, RPL4, RPL5, RPL6, RPL7, RPL7A, RPL8, RPLP0, RPLP1, RPLP2, RPN1, RPN2, RPS10, RPS11, RPS12, RPS13, RPS14, RPS15A, RPS16, RPS17, RPS18, RPS19, RPS2, RPS20, RPS25, RPS26, RPS27, RPS27A, RPS27L, RPS28, RPS29, RPS3, RPS3A, RPS4X, RPS6KA3, RPS7, RPS8, RPS9, RPSA, RRAD, RRAS, RSU1, RTCA, RTCB, RTN2, RTN3, RTN4, RTN4IP1, RTRAF, RUVBL1, RYR1, S100A1, S100A10, S100A11, S100A13, S100A4, S100A6, S100A8, S100A9, SAMM50, SAR1A, SAR1B, SARS1, SARS2, SBDS, SCARB2, SCCPDH, SCFD1, SCFD2, SCO1, SCP2, SCRN2, SCRN3, SDHA, SDHB, SDHC, SEC22B, SEC23A, SEC31A, SELENBP1, SEPTIN2, SEPTIN7, SERBP1, SERPINA1, SERPINA3, SERPINA4, SERPINA7, SERPINB1, SERPINB6, SERPINC1, SERPIND1, SERPINF1, SERPINF2, SERPING1, SERPINH1, SET, SETD7, SF3B2, SFPQ, SGCA, SGCB, SGCD, SGCG, SGTA, SH3BGR, SH3BGRL3, SH3GLB1, SH3GLB2, SHMT2, SIAE, SIRT2, SIRT5, SKP1, SLC16A1, SLC22A25, SLC25A11, SLC25A12, SLC25A20, SLC25A24, SLC25A3, SLC25A4, SLC25A42, SLC25A5, SLC25A6, SLC27A1, SLC2A1, SLC2A4, SLC35E2B, SLC44A2, SLC4A1, SLIRP, SLMAP, SMPX, SMTNL1, SMTNL2, SMYD1, SMYD2, SNAP29, SNCA, SND1, SNRPB, SNRPE, SNTA1, SNTB1, SNTB2, SNX3, SNX5, SOD1, SOD2, SOD3, SORBS1, SPEG, SPG7, SPPL2A, SPR, SPRYD4, SPTA1, SPTAN1, SPTB, SPTBN1, SRI, SRL, SRP14, SRSF1, SRSF11, SRSF3, SRSF7, SSB, SSBP1, SSR1, ST13, STAC3, STAT5B, STBD1, STIM1, STIP1, STOM, STOML2, STRAP, STRN3, STUB1, STX4, STXBP3, STYXL2, SUCLA2, SUCLG1, SUCLG2, SULT1A3, SUMO2, SUN1, SUN2, SUOX, SURF4, SVIL, SWAP70, SYNCRIP, SYNJ2BP, SYNM, SYNPO, SYNPO2, SYNPO2L, TACC2, TACO1, TAF15, TAGLN, TAGLN2, TALDO1, TBC1D15, TBC1D17, TBCE, TCAP, TCP1, TECR, TF, TFAM, TFRC, TGFBI, TGM2, THAP4, THBS4, THOP1, THY1, TIMM44, TIMM50, TIMM8A, TINAGL1, TIPRL, TLN1, TLN2, TMED10, TMED7, TMEM11, TMEM126A, TMEM143, TMEM14C, TMEM205, TMEM43, TMEM65, TMLHE, TMOD1, TMOD4, TMPO, TMT1A, TMX1, TMX3, TMX4, TNNC1, TNNC2, TNNI1, TNNI2, TNNT1, TNNT3, TNPO1, TNS1, TNXB, TOLLIP, TOM1, TOMM70, TPD52L2, TPI1, TPM1, TPM2, TPM3, TPM4, TPP1, TPP2, TPPP3, TPSB2, TPT1, TRAP1, TRAPPC3, TRIM28, TRIM54, TRIM72, TRIP10, TSFM, TSLIG3B, TSN, TST, TTN, TTR, TUBA1B, TUBA3C, TUBA4A, TUBA8, TUBB, TUBB2B, TUBB4A, TUBB4B, TUBG1, TUFM, TWF2, TXLNB, TXN, TXN2, TXNDC17, TXNDC5, TXNL1, TXNRD1, UBA1, UBAC1, UBE2B, UBE2D3, UBE2D4, UBE2F, UBE2G1, UBE2I, UBE2K, UBE2L3, UBE2M, UBE2N, UBE2V2, UBQLN1, UCHL1, UCHL3, UFC1, UGDH, UGGT1, UGP2, UNC45B, UQCR10, UQCR11, UQCRB, UQCRC1, UQCRC2, UQCRFS1, UQCRH, UQCRQ, USO1, USP14, USP15, USP24, USP47, USP5, USP7, USP9X, VAPA, VAPB, VBP1, VCAN, VCL, VCP, VDAC1, VDAC2, VDAC3, VIM, VKORC1L1, VPS13D, VPS25, VPS26A, VPS35, VPS35L, VPS4A, VTN, VWA8, VWF, WARS1, WDR1, WDR77, XIRP1, XIRP2, XPNPEP1, XPO1, XPO4, XRCC5, XRCC6, YARS1, YBX3, YWHAB, YWHAE, YWHAG, YWHAZ, ZMPSTE24, ZYX
